Paper: PMC10092691
Source: Rummagene, which extracts columns of genes from supplementary tables. Genes are given as human symbols even where the study used another organism, and not in the table's order.

Column: JBMR-37-2315.nxml--Clinical_diagnosis
Caption: occurs in about 10% of all patients with PHPT. These forms of PHPT (Table **3**)  Familial Primary Hyperparathyroidism—Major Genetic Basis and Key FeaturesFHHFHH1FHH2FHH3NSHPTMEN1MEN4MEN2AHPT‐JTFIHP
Genes (6): RET, CASR, GNA11, CDC73, MEN1, CDKN1B
